Paper: PMC12642513
Source: Rummagene, which extracts columns of genes from supplementary tables. Genes are given as human symbols even where the study used another organism, and not in the table's order.

Column: media-1.pdf-2-Protein; media-3.docx-0-Protein
Genes (5): SPP1, CD44, AKAP12, FOSL2, JUNB
